Paper: PMC6503873 (part 3 of 3)
Gene lists read by software from the paper's tables and supplementary files (Rummagene). Names were converted to human gene symbols, whatever the organism studied; row order is not kept.

Column: aging-11-101904-s002.xlsx-BL_O_vs_ECC_O-Down-regulated_genes
Caption: baseline to post-exercise, and for the overlap between contraction types can be found in **Table S1**
Genes (191): PITX2 IQCK HOXA11 RASL12 SGCG FOXO3B SLC27A1 ART1 CEP85 PTER STARD7 NEO1 PLPP7 POPDC2 KLF13 SCN2B PRR12 TESK2 CNST PDE4A GPRC5C PFKFB4 ASB10 THEM6 STON2 KLF9 SGPL1 SKIL TOMM40L KCNA7 USP46 BHLHE41 POMGNT2 SLC12A2 RBL1 TRIM7 RBM38 WBP1L NREP ANGPT1 CACNG1 TMEM187 H6PD KLHL38 ING2 IQSEC1 PER3 NR3C2 CA4 PITX3 ERMP1 NFATC3 MSTN THNSL1 NR1D2 LDB1 FOXO3 RCSD1 LRRC14B AMIGO1 ITGB6 MIA2 OSBPL7 DENND1B SESN1 PELI3 THRA WSCD1 TIMCC TMEM131 OSGIN1 SUFU FHL3 TEF SOS1 ARG2 RMI1 CPTP KLHL33 CIART SLF2 ARHGAP18 SIX1 PDZRN3 EXD2 ENPP5 LGI1 CEBPB CEP85L EPHB1 KLF15 PDP1 SMOC1 MLEC CDNF FANCE SLC2A4 LGALSL FASTKD1 AMER1 DIXDC1 PAQR4 ANK1 WDR62 MTRES1 NCAM1 CNEP1R1 KBTBD13 OSGEPL1 ZDBF2 RNF150 FAM220A TMEM164 CIROZ PLEKHF1 GALM AKAP1 ZMYND8 PER1 PCYOX1 MPP7 RNF13 CHRNA10 LGR5 TFEB ARHGEF37 SLC45A3 PXMP4 MAP6D1 ABR STEAP3 FKBP5 ZNF74 TSC22D3 SBK1 TPCN1 MYLK2 ASB14 DUSP7 KY ACVR2B DTNBP1 EXTL1 FZD7 GAB1 TENT5C AFAP1L1 PLCL2 GNAL IKZF2 CHAD MT1X FAM78A SMARCAL1 PAGR1 RPUSD1 TLE1 VSIG10 NUDT19 ACHE MOB3B HLF TOB2 NRG4 NDRG3 JDP2 MACO1 NFKBIA REXO4 NSF TCF15 CTXN3 AKAP19 PRPH2 AR PRKCQ TSC22D1 ASB4 SLC38A3 APBA1 SLC25A25 SEC14L5 NPHP1 AQP4 DBP ANO8 MVB12B OSBPL11 BCL2 SLC7A8 SLC29A2

Column: aging-11-101904-s002.xlsx-CON_vs_ECC_Y-Common_Up-regulated
Caption: baseline to post-exercise, and for the overlap between contraction types can be found in **Table S1**
Genes (200): CSPG4 PPP2R1B ERRFI1 MYOG PEG10 CCN1 HSPA1A CDC37L1 MCF2L2 EIF2AK3 SRSF10 ATF3 LIMS3 LMCD1 AEN IL6R ZNF774 PLPP1 ASB5 FAM110B OSBPL9 PVR CLIP1 RND3 TNFAIP3 NT5DC3 DGKD TMEM38B HSPB8 GPSM2 SMC5 PPP1R27 RICTOR SOCS6 DYNLT3 TNFRSF12A MAP3K14 THOC6 SMG1 DOK7 DLG5 HSPA1B AMD1 SYNJ2 SH3BP5 TNFRSF1B SH2B3 DNAJB4 DIAPH1 CLCN5 KPNA1 LONRF3 CYLD ENAH RNF34 COA7 GDNF P4HA1 UBE2QL1 ANKRD37 CHST15 RBM20 MAFF XIRP1 ALPK3 PPARGC1A SLC7A1 AMPD3 OTUD1 RCAN1 KLF5 STRIP2 GABARAPL1 HHATL WNT9A AKR1C1 EIF4E MAST4 TGFB2 NEDD4 FNIP2 FOS CPEB4 KCNC4 DNAJA1 SRPK2 CDC42EP3 SMURF1 RNF115 ARMCX1 ENDOD1 NR4A3 IL12RB2 SIK2 NUDT4B GADD45A C14orf132 ZC3H12A ANKRD2 WIPF3 USP28 ABHD2 SLC22A5 PCNT SIK1 OSBPL8 ZNF385B SEC61A1 GSDME TRIM38 XIRP2 IL1R1 USP54 KLHL29 ETS2 ACTC1 ARID5A SOCS7 SNN RUBCN SCN3B CD68 LIMS1 EEIG1 ABRA NFKB2 RALGAPA1 ARVCF PRKAG2 PKIG HSPB1 CRY1 PANX1 RRAS2 ANKRD1 CEP170B SLC3A2 RASSF5 BMAL1 RRP12 SGK1 IFRD1 CHST3 AUTS2 KCNQ4 SPTSSA UBA2 CRIM1 PPP2CA PPFIA4 SDC4 MAFK RBM12 RASSF8 VGLL2 ACSL3 NEXN NNMT MARS2 TMEM43 BACH1 RETREG1 FNIP1 BMPR1A BOK EGR1 ERO1A PPTC7 ATP2B1 PMP22 NFIL3 ANGPTL2 NUDT4 METTL1 FNDC3B SYNE1 PIM1 RAB15 SGMS2 SORT1 PNPLA8 ATP1B3 VEGFA SLC15A4 DUSP8 KBTBD8 PDE4D CDKN1A SLC38A1 KLHL40 SLMAP KLHL34 IDI1 DUSP16 C2orf69 MYC HBEGF LRRC8B SDCBP ARHGAP17

Column: aging-11-101904-s002.xlsx-CON_vs_ECC_Y-Common_Down-regulated
Caption: baseline to post-exercise, and for the overlap between contraction types can be found in **Table S1**
Genes (42): NR1D2 CXXC5 KBTBD2 CIART DBP LBX1 NR3C2 KBTBD13 RHOBTB1 LGALSL UBALD2 GADD45G MACO1 PER1 TENT5C TOB2 RGMB FAM131B PLCL2 TEF AQP4 CDCA7L NDRG3 DUSP7 MID1IP1 PER3 CPEB3 HOXA11 PITX3 GLRB P2RY1 GAB1 VSIG10 SLC12A2 ACVR2B MIA2 ANGPT1 HLF SGPL1 NFKBIA DDIT4 MOB3B

Column: aging-11-101904-s002.xlsx-CON_vs_ECC_Y-Unique_ECC_up-regulated
Caption: baseline to post-exercise, and for the overlap between contraction types can be found in **Table S1**
Genes (9): NABP1 EIF5 DNAJB1 ANGPT2 VLDLR GLUL ORAI2 MFHAS1 FAM20B

Column: aging-11-101904-s002.xlsx-CON_vs_ECC_O-Common_Up-regulated
Caption: baseline to post-exercise, and for the overlap between contraction types can be found in **Table S1**
Genes (295): STOM BACH2 IFI16 RBPMS IRF2BPL MDM2 XPR1 SLC7A1 MSN ARMCX1 WIPF3 COBLL1 CNN1 PLAU FASN ROBO4 PXDN SDCBP SRSF6 RUBCN TNFRSF1B ATP13A3 COL4A1 UBR5 LRATD2 FADS3 RBM20 FNIP2 SLC17A5 ALPK3 SIK3 DAPK3 CSF1 GJA1 MCF2L2 ZNF274 ANXA2 IGFBP2 CNOT12 CDKN1A KCNQ4 PDE4D SGMS2 DYNLT1 MYO1E SLC36A1 EOGT OSMR SGK1 PANX1 RAB15 THOC6 TP53 TM4SF1 IFRD1 ASAP1 WDFY1 NANP CACHD1 LPP CDC37L1 SPAG9 SOX4 MAFF SEC24A TNFRSF10B RND3 SMC5 CEP170B ITPRIP TPM4 PPTC7 MAP3K14 GUCY1B1 RBM15 SLC66A1 CES3 PLEKHO1 CHST15 EEIG1 DOT1L RCC2 SNN IQGAP1 UCK2 ENAH TKT RHEB FLNC DDX5 RALGAPA1 MYO10 ANKRD1 CD44 SOCS7 PRNP SEC61A1 PRKAG2 SYNJ2 TNC HNRNPU RFLNB ITSN2 KPNA1 PPP2R5A PLPP1 TANC1 SEMA6B CPEB4 ARHGEF12 CLEC2B KLHL40 TNFRSF12A NNMT SLC25A5 ARVCF COL4A2 NR4A3 METTL1 PPRC1 ANGPT2 PLEKHG2 TEK WDR1 NID2 IL12RB2 CMIP OGT SIK1 ADGRL4 GABARAPL1 LAMC1 BCAR1 ARHGEF2 LOXL2 STX3 TGFB2 ATP11B CD248 ARID5A SPTSSA NT5DC3 IL1R1 PHC2 KLHL34 ZFAND5 NFIL3 NSMCE4A FAM110B RUNX1 DDX17 ETV5 TNFAIP3 PHLDB2 ZMIZ1 FBXO10 NEDD4 PPP1R18 CD68 ACTN1 PRAG1 CCN1 CORO1C LIMS1 GPSM2 CHD2 NPIPB3 SPEN NOP58 CLIC4 LRRC8B PREPL XIRP1 RRS1 SRSF10 S1PR3 HBEGF NRP1 ACOT9 DIAPH1 SRXN1 DGKD PTBP3 NPIPB5 CYFIP1 CRIM1 SFPQ ABHD2 CITED2 IL6R STK17A GADD45A AMPD3 CRY1 BCL3 ACKR1 RRAD ANGPTL2 EDARADD FST RARA BAZ1A SLC3A2 ZNF608 DUSP8 SRSF5 BZW1 FNDC3B MGAT3 ATP2B1 COA7 COL5A3 FMNL2 TIMP1 MAP2K3 TYMP SDC4 AUTS2 ABHD3 YWHAQ AAK1 ARMCX4 KIAA1671 NPIPB4 TMEM63B SOCS6 KIFC3 SCML1 ITIH4 NFKB2 GATAD2A MYH9 ELN FRMD8 ASB5 ENDOD1 OSBPL8 PPP2R1B SAT1 TRPM7 EGR1 PVR FLNB FUBP1 IFITM3 CSPG4 TRIM38 SLC39A10 BMAL1 RELB SORT1 CLCN5 ACSL3 ABCA5 ARHGAP17 RRP12 USP28 NPIPB11 CNOT9 CNKSR2 PALMD PDK4 MAFK SH2B3 MAST2 UBE2J1 SIK2 TP63 FABP4 RIMKLB ERO1A VGLL2 CPT1A DSEL PHLDA1 ETS2 PPP1R16B RICTOR CYP1B1 ATP1A1 PPARGC1B MYC KLHL29 PPP1R27 EIF2AK3 PPARGC1A LONRF3 NFAT5 LOC102724428 KDR TSPAN15 HMOX1 DNAJA4 MAST4 ZNF462

Column: aging-11-101904-s002.xlsx-CON_vs_ECC_O-Common_Down-regulated
Caption: baseline to post-exercise, and for the overlap between contraction types can be found in **Table S1**
Genes (109): ZMYND8 CNEP1R1 PER3 CPTP AMER1 DUSP7 STON2 USP46 ACVR2B SIX1 NFKBIA PLEKHF1 PFKFB4 NPHP1 FKBP5 KLF13 NR1D2 TESK2 TMEM164 TLE1 FAM78A ITGB6 FOXO3 SKIL TENT5C SLC38A3 PDP1 ING2 SBK1 ARHGAP18 SLC12A2 SGPL1 PTER TSC22D1 KLHL33 CNST WDR62 LGALSL CTXN3 RBM38 KLF9 KCNA7 PLCL2 WBP1L SOS1 PER1 TFEB RBL1 ANK1 SLC29A2 FOXO3B PITX3 DENND1B CHRNA10 PAQR4 THRA IKZF2 GNAL AQP4 RASL12 GALM SESN1 MOB3B EPHB1 SLC25A25 PDE4A DIXDC1 THNSL1 MLEC MVB12B MT1X KLF15 CEP85L MPP7 MAP6D1 ACHE TEF MTRES1 ART1 TOB2 LDB1 NFATC3 TOMM40L CEBPB SLC45A3 VSIG10 ASB4 TMEM131 ABR TSC22D3 EXTL1 CIART CEP85 DBP CA4 GAB1 PRKCQ PITX2 MIA2 NREP MSTN HLF RCSD1 NUDT19 CDNF LGR5 ANGPT1 NR3C2 ARG2

Column: aging-11-101904-s002.xlsx-CON_vs_ECC_O-Unique_CON_up-regulated
Caption: baseline to post-exercise, and for the overlap between contraction types can be found in **Table S1**
Genes (63): TRIM52 EPB41L3 GLMP PSD3 FBLIM1 ANGPTL4 NAP1L5 CHRND PCOLCE ZNF629 COL4A3 KIF9 CPNE8 TRIM25 NCS1 VCAM1 LRRC30 ESYT1 DDN KCNN3 TMT1B TRAF5 SIRAL2 MARK1 CDC14B TANGO2 TMEM176A TIAM2 SGSM2 PLA2G15 CFB TMED3 PLP2 COL1A2 MYO5A DACH1 CCDC88C MCTP1 ACCS NABP1 LOXL4 LGALS9 LOX ACP2 PLCE1 CYP26B1 ATOH8 UGGT2 PTGFR LIMS3 PTMS GRAMD4 MAP3K8 PAMR1 SNED1 PPP1R13L ZBTB9 ORAI2 ECSCR CLCN7 UAP1L1 RHOBTB2 ASAH1

Column: aging-11-101904-s002.xlsx-CON_vs_ECC_O-Unique_CON_down-regulated
Caption: baseline to post-exercise, and for the overlap between contraction types can be found in **Table S1**
Genes (22): LRP1B SLC38A2 HCFC1R1 ACSS1 BTG2 EFR3B ZNF341 ANKRD2 ENAM CCDC141 C12orf75 FILIP1L CEBPD SMAD7 FBXO48 MYL12A KCNB1 SPSB1 BOLL ASB18 DNAJC12 ZFP36

Column: aging-11-101904-s002.xlsx-CON_vs_ECC_O-Unique_ECC_up-regulated
Caption: baseline to post-exercise, and for the overlap between contraction types can be found in **Table S1**
Genes (67): RNF38 PRDM2 DNAJB5 JAK2 CSRNP2 SLMAP APBB2 NAA15 ANKRD13A EIF4G2 HOMER2 ESRRG ZBTB21 HEY1 ABI1 DNMBP HDAC9 USP12 RSPO3 TRAFD1 PAQR9 NT5C2 PLCXD1 CHD1 HSPA1L FBXO3 TMED5 ST3GAL6 FBXW7 SLC4A7 IRS2 PDE12 MIDN FOS GCLM ZNF326 SIRT1 CRYAB LMCD1 HNRNPH1 MYL12A IER3 FILIP1 MXD1 DUSP6 ARID5B LYPLAL1 EGLN1 FRMD3 GOLIM4 ACTN2 SERTAD1 RAB21 SLC9A1 H2BC21 SEMA6D WEE1 ARRDC4 RASAL2 BLOC1S6 CSRP3 MUSTN1 PPM1B GAREM1 PTGER4 LYAR ZNF385B

Column: aging-11-101904-s002.xlsx-Y_vs_O_CON-Common_Up-regulated
Caption: baseline to post-exercise, and for the overlap between contraction types can be found in **Table S1**
Genes (134): PMP22 CCN1 CSPG4 LIMS1 AUTS2 RHBDF1 RND3 ARVCF ETS2 KLHL29 EIF2AK3 NFKB2 VGLL2 GABARAPL1 TGFB2 FNDC3B RALGAPA1 SIK2 ENDOD1 CLCN5 SDCBP SGMS2 TP63 CDC37L1 ELN CNKSR2 CPEB4 ATP1B3 ANKRD1 ARHGAP17 SLC7A1 IL6R TNFRSF12A CDKN1A ARMCX1 EEIG1 AMPD3 ENAH LIMS3 ERO1A SH3BP5 PPP2R1B DIAPH1 RBM20 PPARGC1A SH2B3 TRIM38 CEP170B OSBPL8 SRSF10 PDK4 SYNE1 MAFF LOC102724428 RAB15 CES3 PPTC7 DOK7 PANX1 PLPP1 SORT1 IL12RB2 SGK1 PRKAG2 XIRP1 CRY1 LRRC8B SNN CD68 ACSL3 PCNT NNMT ATP2B1 MAFK KLHL34 LONRF3 SEC61A1 FAM110B IFRD1 STRIP2 WIPF3 USP28 RUBCN PPP1R27 KLHL40 RETREG1 SPTSSA ABHD2 TNFAIP3 CHST15 RICTOR SMC5 NEDD4 COA7 DGKD THOC6 MAST4 ASB5 ALPK3 SLC15A4 HBEGF RRP12 MCF2L2 BMAL1 ANGPTL2 TMEM43 FMNL2 CRIM1 PVR TNFRSF1B DUSP8 FNIP2 IL1R1 SDC4 KCNQ4 ZMIZ1 METTL1 SLC3A2 MAP3K14 MYC GADD45A GPSM2 KPNA1 SOCS6 SOCS7 SIK1 TMEM140 NFIL3 SYNJ2 EGR1 NT5DC3 PDE4D ARID5A NR4A3

Column: aging-11-101904-s002.xlsx-Y_vs_O_CON-Common_Down-regulated
Caption: baseline to post-exercise, and for the overlap between contraction types can be found in **Table S1**
Genes (39): DBP NPHP1 TRIB1 SGPL1 MSTN GADD45G PITX3 NFKBIA CPEB3 PER1 NR3C2 TENT5C UBALD2 AQP4 PLCL2 FAM78A TESK2 MID1IP1 CDCA7L MIA2 LGALSL SLC12A2 HLF TEF PDP1 SKIL CIART MOB3B ANGPT1 PER3 MPP7 GAB1 ITGB6 ACVR2B NR1D2 VSIG10 DUSP7 RASL12 TOB2

Column: aging-11-101904-s002.xlsx-Y_vs_O_CON-Unique_Young_up-regulated
Caption: baseline to post-exercise, and for the overlap between contraction types can be found in **Table S1**
Genes (13): ANKRD2 FOS ZNF385B MYOG SMURF1 SLMAP GDNF KBTBD8 AKR1C1 DUSP4 ESRRG LMCD1 P4HA1

Column: aging-11-101904-s002.xlsx-Y_vs_O_CON-Unique_Elderly_up-regulated
Caption: baseline to post-exercise, and for the overlap between contraction types can be found in **Table S1**
Genes (140): RUFY3 PCOLCE CHRD TMEM165 CREBZF EHD2 PXDN GATD1 TNC GNG11 HNRNPU ARHGAP27 SIRAL2 CCDC14 MCTP1 LUC7L3 TCN2 PZP CDC14B SELENON EMCN CFB ITGA3 MYO10 ROBO4 COL4A3 TFAP4 TMEM214 FAM91A1 UGGT2 MGAT3 NBPF9 GUCY1B1 TMEM176A RBFOX2 COL1A2 ARSA PHLDA1 SRPX ECSCR SGSH SHE ADAMTS2 ANGPT2 CALHM5 TRIM25 FST ANGPTL4 IFFO1 BTAF1 RUNX1 FBLIM1 WSB1 RFX3 TMT1B MYO15B BAX SFPQ VCAM1 KIF9 TSPAN15 RFLNB TMEM184B HMCN1 ELK3 SGSM2 MAP3K2 GATAD1 INPP5B AP5Z1 CYP26B1 SRSF11 DSEL ARHGEF2 HPS3 POLE GAK VCAN THY1 ACCS DDX17 ADCY4 PLXND1 NABP1 AMDHD2 CNN1 ORAI2 MZF1 KSR1 ITGA1 UAP1L1 ZNF629 COL5A1 UCP3 ACTG2 MYO1E KCNN3 NRBP2 AGAP6 EOGT PI4K2B TMED3 ABCA1 PLOD3 TSPAN13 PLCE1 SLC5A6 PRCP LENG8 SAMD8 EML3 CLDN5 HPS4 NCS1 GRAMD1B TIAM2 ANKRD50 PTGFR CCDC88C SREK1 PLP2 MAPK8IP3 LOX CDH5 NEURL1B PAMR1 P3H1 A2M PSD3 CIC ABHD3 COL3A1 PPP1R18 SRSF5 BGN LRRC30 COL5A3 TXLNA ESCO1 APLNR

Column: aging-11-101904-s002.xlsx-Y_vs_O_CON-Unique_Elderly_down-regulated
Caption: baseline to post-exercise, and for the overlap between contraction types can be found in **Table S1**
Genes (26): ASB18 MAP2K6 PPP1R1C DNAJC12 BEND5 ANKRD2 ENAM HBA2 DCXR SLC14A1 CDK18 CDIN1 PDLIM1 FBXO48 CEBPG BCAT2 MYL12A SLC45A3 ECH1 FLRT3 NOTUM ALDH6A1 ETFDH KCNB1 CTXN3 TST

Column: aging-11-101904-s002.xlsx-Y_vs_O_ECC-Common_Up-regulated
Caption: baseline to post-exercise, and for the overlap between contraction types can be found in **Table S1**
Genes (386): SLC22A5 CNOT12 ETS2 RRAD MYH9 ATP13A3 ASB5 HDAC9 OSBPL8 WDR1 TUBA1C NOP16 FUBP1 RGPD5 AAK1 RUSC2 RASSF5 IFRD1 SRXN1 ACSL3 ABCE1 ANGPT2 WEE1 FBXW7 ATG14 SYNJ2 ALDH1A3 TBL2 NT5DC3 FNIP1 MAP3K14 ZBTB21 IER3 TP53INP2 CRY1 DIMT1 CITED2 TFPI IL6R CORO1C RNF149 BYSL SPEN PPP2R5A TGFB2 ADM FGFR1 CLIP1 PRDM2 WDFY1 WDR3 BMAL1 SGMS2 SMC5 SRSF10 DYRK1A CCSER2 SLC66A1 TP53 NANP RUBCN TMEM38B METTL1 BMP2K DNAJB5 DHX33 USP28 SRSF8 DOT1L EAF1 LAMC1 HSPA1L KPNA1 HOMER2 HBEGF E2F3 HHATL SERTAD1 CHST3 ZNF385B SRPK2 KLF6 HSPA1A SIK1 UGDH ARID5B NEXN TNFRSF1B USP12 OSMR ACOT9 HSPA1B ZBED5 PPP1R27 NOP58 KCNQ4 RICTOR MIEF2 RCC2 DNMBP FYTTD1 CDC37L1 WIPF3 THOC6 ARRDC4 ARHGAP17 CCN1 SGK1 ERO1A RAB15 CD68 SCN3B PIM1 NNMT SLC7A1 SAMD4A PRNP CEMIP2 MCF2L2 CENPN P4HA1 ABI1 TNFRSF12A GPSM2 MAFK UPP1 DNAJA4 SDCBP GNL3 KPNA2 WDR43 SH2B3 RIMKLB TNFAIP3 UBR7 MAFF CDK4 SNN SLC36A1 SHB RANBP2 FRMD3 STRN VGLL2 STARD8 PANX1 SAT1 XPR1 CPEB4 PPARGC1A POLR1C SLC17A5 CSPG4 ARMCX1 CSRNP1 PCGF5 BCL9 ABHD2 ARPP19 PDE4D ZNF529 SPAG9 ENDOD1 MARS2 PNPLA8 ITGAV DIAPH1 NRAP FNIP2 SELENOI AMD1 ITIH4 SIRT1 METRNL SUSD6 HSPB1 C2orf69 TSC22D2 ACTC1 CRYAB MYC TBX3 ATF3 RAB21 ETV5 BZW1 THBD SYNPO2 LIMS1 DLG5 SOX4 ENAH BACH2 NOCT SMG1 RGPD3 HEYL ABRA C14orf132 ZNF774 MUSTN1 UBA2 PPP2CB MAST4 CHST15 PLPP1 PNO1 STX3 SLCO5A1 LOXL2 BMPR1A SLC25A5 JMJD1C RBM12 FAM110B PSMD12 RARA GATAD2A ANKRD37 ATP1A1 HSPA5 MAT2A MYOG ZNF207 SORT1 PI4KB AMPD3 ERRFI1 RCL1 EIF4E DYNLT1 GADD45A SOCS7 NFKB2 NAA15 KLHL40 RNF34 KLHL34 MXD1 ZC3H12A CDKN1A PLK2 FLNC DDX21 PLAU ANGPTL2 DYNLT3 RRP12 CYLD LPGAT1 CSNK1A1 EDARADD CTNNAL1 EGLN3 LMCD1 XIRP1 AZIN1 NR4A3 MSN GABPB1 AUTS2 AEN COQ10B NUDT4 BAG3 ZNF507 YWHAQ JUND IL12RB2 ARVCF MAST2 RCAN1 BLOC1S6 KLHL29 ANXA2 PPTC7 JUNB CD44 NOP2 IDI1 ALPK3 ANKRD1 ATP2B1 COA7 RELL1 LONRF3 DAPK3 PKIG CHD2 XIRP2 NOB1 UGCG ARID5A HSPB7 KIAA1671 KLF5 VPS37A IL1R1 GABARAPL1 CLCN5 ADAMTS1 RND3 LRRC8B GADD45B DNAJB4 TPM4 RELT SOCS6 EEIG1 RASSF8 PTPN1 ATF1 TP53BP2 DUSP14 SPTSSA VEGFA COLQ SIK3 NUDT4B C11orf96 RRAS2 PRKAG2 OSBPL9 RBM20 UCK2 MAPRE1 FOS DUSP16 RNF115 CRIM1 NEDD4 BCAR1 HNRNPU PPP2CA OTUD1 PUM3 AKIRIN2 RALGAPA1 HEY1 MAP2K3 MIDN DUSP8 CEP170B PPP2R1B PPRC1 ACTN1 GAREM1 KIF21A DUSP10 GSDME PRKG1 CERS6 NFIL3 SEC61A1 HSPB8 IPMK RBM15 FNDC3B BACH1 NKX3-1 TRIM55 STK17A HNRNPAB ZNF462 EIF4G2 SLMAP EIF2AK3 SIK2 SDC4 SLC3A2 STK17B DNAJA1 TIMP1 EGR1 ATP11B IRS2 USP54 DGKD TRAFD1 TRIM38 PVR ZBTB43 TLE4 PLEKHO1 CSRP3 JAK2

Column: aging-11-101904-s002.xlsx-Y_vs_O_ECC-Common_Down-regulated
Caption: baseline to post-exercise, and for the overlap between contraction types can be found in **Table S1**
Genes (64): SLC7A8 SLC12A2 TSC22D3 SLC38A3 LRRC14B ENPP5 SGPL1 PER3 PITX3 AMER1 CEP85 DIXDC1 NDRG3 PRR12 ACVR2B LGR5 PTER SIX1 HOXA11 NR1D2 ANGPT1 HLF ZDBF2 TMEM187 DBP PER1 VSIG10 MOB3B RMI1 TOB2 WBP1L LDB1 RBL1 MIA2 TMEM131 SCN2B PLEKHF1 ZMYND8 CNST KBTBD13 DUSP7 CHRNA10 NR3C2 CIROZ ART1 SOS1 SESN1 SLC27A1 PLCL2 TCF15 GAB1 CIART CA4 MACO1 NFKBIA GPRC5C AQP4 CEBPB IKZF2 LGALSL H6PD TEF EXD2 TENT5C

Column: aging-11-101904-s002.xlsx-Y_vs_O_ECC-Unique_Young_up-regulated
Caption: baseline to post-exercise, and for the overlap between contraction types can be found in **Table S1**
Genes (81): KBTBD8 EEA1 SLC31A2 ZBTB10 RAPGEF2 BLTP3B TXNDC11 SOX9 MAPKAPK3 ORAI2 NR4A1 LZTS1 LRRC59 TSPAN5 SLC38A1 FAM13B GLUL WNT9A GFOD2 SLC19A2 CD63 MAP1A GPX3 ODC1 ZBTB49 CHST2 NIBAN1 PLA2G15 FAM131A FAM20B KATNA1 PLEKHA4 HOMER1 PELO LRFN4 VCL TULP4 ANKRD28 MRAS SMAD3 RTL6 S100A16 FRMD6 PLXNA2 FBXO34 KCNC4 IGFN1 SFMBT1 PBDC1 DTX4 ETF1 SCX CTSB HIF1A MAP3K8 S100A6 CYRIA ATOSB LIMS3 MAFA TRIM63 OSGEP SH3GL1 CHRND TUBA4A KIAA0930 DDIT3 CCDC136 NABP1 MYO5A FABP3 LNPEP DOK7 NCAM1 UBC USP2 GDNF CHST1 CALU CLDN12 LATS2

Column: aging-11-101904-s002.xlsx-Y_vs_O_ECC-Unique_Young_down-regulated
Caption: baseline to post-exercise, and for the overlap between contraction types can be found in **Table S1**
Genes (22): ZNF619 IFI44L TSHZ1 NEDD9 ZXDA TXNIP N4BP2L1 BAG4 CTSC RBM43 GLRB PFKFB3 RAB2B ZNF273 ATP1B4 COLEC12 UNKL HES1 ABCA1 SLC38A4 SETD1B AP1S1

Column: aging-11-101904-s002.xlsx-Y_vs_O_ECC-Unique_Elderly_up-regulated
Caption: baseline to post-exercise, and for the overlap between contraction types can be found in **Table S1**
Genes (147): CDK17 MTERF2 NID2 FST ZNF532 PAQR9 RAP1B PPARGC1B RBPMS PES1 ST3GAL6 PPP1R16B CPT1A LITAF STARD13 ZNF608 PICALM GBP2 ARHGEF15 IFITM3 COL5A3 TSPAN15 NRP1 IFNGR1 IRF2BPL ELOVL5 TEK FHL2 URGCP ICAM1 WARS1 LRATD2 CYFIP1 THBS1 DDX17 TANC1 LRRC32 CNN1 ABHD3 TM4SF1 LOC102724428 ARMCX4 PRAG1 ARL5B ITSN2 MAPK1IP1L MAP3K9 TMEM168 DDAH1 IL18 TRAF1 RNF38 PLCXD1 ZFC3H1 ADGRL4 MAP4K3 BTG1 ATP2B4 ACSS3 TRMT11 TSNAX MYO10 IL15RA ROBO4 PLEKHO2 STX12 LPCAT3 FBXO3 PTGER4 TMED5 ITPKB DLC1 MDM2 ABCC1 RIPOR2 KLF11 ZDHHC18 HNRNPH1 TJP1 GOLIM4 ASAP1 FEM1B PITX1 FAM13A G2E3 DSEL PLOD2 SMURF2 OGT SFPQ LYPLAL1 NMT2 STOM OAF PHLDB2 SPRED1 HOOK3 CCNL1 RSPO3 ANXA3 DUSP6 GUCY1B1 CDR2 PHLDA1 BCL2L11 PXDN PDGFB CAMSAP2 SRSF5 SLC30A7 ZFP36L1 RNF146 FLRT2 MGAT3 JAG1 MYO1E POU2F1 LIPE EOGT FUS DDX3Y SLC4A7 PTPN3 EWSR1 CHD1 LPP ARHGEF2 NAB1 CNOT9 PITPNB NKRF COBLL1 NT5C2 ZDHHC17 FBXO10 NSMCE4A BBS5 APBB2 SCML1 YES1 CPED1 FABP4 TNC EVA1B RUNX1 PTBP3 RNFT1

Column: aging-11-101904-s002.xlsx-Y_vs_O_ECC-Unique_Elderly_down-regulated
Caption: baseline to post-exercise, and for the overlap between contraction types can be found in **Table S1**
Genes (19): CHAD FANCE USP46 MAP6D1 LGI1 ANO8 ANK1 NEO1 OSGIN1 SLC45A3 OSBPL7 RPUSD1 SEC14L5 CTXN3 REXO4 NCAM1 EXTL1 SLC25A25 GALM
